Paper: PMC9886283 (part 75 of 238)
Gene lists read by software from the paper's tables and supplementary files (Rummagene). Names were converted to human gene symbols, whatever the organism studied; row order is not kept.

Column: Table1.XLSX-target_module_dn_symbol-Unnamed_13
Caption: Click here for additional data file
Genes (1936): AACS AARS1 ABCC8 ABCF2 ABCF3 ABL1 ACAD10 ACADVL ACBD3 ACKR3 ACKR4 ACLY ACOT9 ACTB ACTG2 ACTN1 ACTN3 ACTR1B ACTR5 ADAM15 ADAP1 ADAP2 ADARB1 ADAT1 ADH1C ADH5 ADI1 ADIPOR2 ADM ADNP ADSL ADTRP AFDN AFG3L2 AGFG1 AGPAT4 AIM2 AK1 AKAP6 AKAP7 AKR1A1 AKR1B1 AKR7A2 AKR7A3 AKT1 AKTIP ALAS1 ALDH4A1 ALDH7A1 ALDH9A1 ALDOA ALG13 ALG5 ALG6 ALG8 AMD1 AMIGO2 AMPD1 ANAPC5 ANKRD12 ANKRD36 ANKS1A ANO2 ANP32A ANP32B ANPEP ANXA2 ANXA4 ANXA5 ANXA7 ANXA9 AOC2 AP2B1 AP3M2 AP4E1 APEX1 APOBEC3C APOD APOL3 APOLD1 APRT APTX AQP9 ARB2A ARFGEF1 ARFGEF2 ARFIP2 ARG1 ARG2 ARHGAP1 ARHGAP10 ARHGAP11A ARHGAP12 ARHGAP35 ARHGEF10 ARHGEF10L ARHGEF2 ARHGEF4 ARHGEF7 ARID3A ARID3B ARL1 ARL2 ARL2BP ARL4C ARL6IP4 ARMC6 ARMC9 ARMCX6 ARNT2 ARPC1B ARPP19 ARRB2 ARSF ASB1 ASCL1 ASF1B ASGR1 ASPHD1 ASS1 ATAT1 ATF1 ATF5 ATF6 ATG12 ATG3 ATMIN ATP11A ATP11B ATP1B1 ATP2C2 ATP5F1D ATP5MC1 ATP5MC2 ATP5PD ATP5PF ATP6AP1 ATP6V0B ATP6V0E2 ATP6V1D ATP8B2 ATPAF2 ATRNL1 AURKA AURKAIP1 AURKB AUTS2 B3GALT2 B3GALT4 B3GAT3 B4GALNT1 B4GAT1 BAD BASP1 BBIP1 BBOX1 BCKDHB BCL7B BCL9 BCORL1 BDH1 BECN1 BEND5 BEST1 BICC1 BICRA BID BIRC5 BLCAP BLMH BLTP2 BLVRA BMP6 BNC2 BNIP3 BNIP3L BORA BPNT2 BRCC3 BRF2 BRMS1 BRWD1 BST2 BTF3 BTG2 BTN2A1 BTN3A2 BUB3 BUD23 BYSL BZW2 C11orf21 C12orf43 C1GALT1 C1QBP C2CD5 C3orf18 CA11 CA5B CAB39 CABP1 CACNA1A CACNA1C CACNA1D CACNA1G CACNG2 CACNG3 CACNG4 CALCOCO1 CALU CALY CAMK1D CAMK2N1 CAMKV CAMSAP2 CANT1 CAP1 CAPN2 CAPNS1 CARHSP1 CASC3 CASP5 CASP7 CASP9 CASS4 CAST CBLB CBX1 CBX5 CCDC121 CCDC170 CCDC28B CCDC51 CCDC85B CCDC86 CCDC92 CCIN CCL2 CCL4 CCN4 CCNA2 CCNB2 CCND1 CCND3 CCNF CCNG2 CCNI CCPG1 CCT3 CCT4 CCT5 CCT7 CD14 CD151 CD19 CD1C CD320 CD40 CD44 CD79A CD79B CD81 CD83 CD8A CD9 CDC123 CDC14B CDC20 CDC23 CDC25A CDC25B CDC25C CDC34 CDC37L1 CDC42BPA CDC42EP4 CDC50A CDC6 CDCA3 CDCA4 CDCA8 CDH16 CDH22 CDH8 CDIP1 CDK1 CDK18 CDK19 CDK4 CDK7 CDK8 CDK9 CDKN1A CDKN1B CDKN2A CDKN2D CDKN3 CDON CDS1 CDS2 CDT1 CEBPB CEBPD CELF3 CEMIP2 CENPF CENPM CENPQ CENPT CEP164 CEP295 CEP57 CEP97 CERK CERS2 CES2 CETN2 CFB CFP CGREF1 CHAC1 CHEK2 CHERP CHGA CHMP4A CHMP6 CHMP7 CHPF2 CHRNA10 CIAPIN1 CIB2 CIRBP CISH CIZ1 CKAP4 CKS1B CLCN6 CLDN5 CLEC16A CLEC4A CLEC5A CLEC7A CLIC1 CLIC4 CLIP2 CLN8 CLP1 CLSTN1 CLUL1 CNDP2 CNKSR1 CNN3 CNNM1 CNOT4 CNOT9 CNP CNPY2 CNR2 CNTLN CNTN2 CNTNAP2 COA1 COA3 COASY COCH COG2 COL16A1 COL4A1 COL4A2 COLQ COMMD3 COPB1 COPB2 COPS2 COPS4 COQ3 CORO1A COTL1 COX17 COX6B1 COX7A1 COX7C COX8A CPA3 CPE CPED1 CPNE3 CPSF4 CRABP1 CRAT CREG1 CRELD1 CRELD2 CRISP2 CRISPLD2 CRK CRLF1 CRYZ CSF1 CSF1R CSF3R CSNK1A1 CSNK1E CSNK1G2 CSRNP2 CSRP1 CSTA CTNNB1 CTNND1 CTPS1 CTSD CTSK CTSL CX3CR1 CYB5R3 CYBA CYBRD1 CYC1 CYCS CYP19A1 CYP27B1 CYP2R1 CYP3A5 CYP46A1 CYP51A1 CYP7A1 CYTH2 DAAM2 DAD1 DAG1 DAPK1 DCAF15 DCAF8 DCHS1 DCK DCTD DCUN1D4 DDHD2 DDX1 DDX17 DDX18 DDX39A DDX42 DDX47 DEK DELE1 DENND1B DENND2D DENND4A DENND6B DEPP1 DGKA DGKG DHRS1 DIPK1A DIPK2B DIXDC1 DKC1 DKK3 DLD DLGAP5 DMAC2L DNAAF2 DNAH7 DNAJA3 DNAJC9 DNASE1 DNM1L DNM2 DNM3 DNMT1 DNMT3A DOK5 DPH2 DPM2 DPM3 DPP3 DPP4 DPYSL2 DR1 DRAP1 DRC8 DRG2 DSC1 DSCC1 DTNB DTX2 DTX3 DTYMK DUSP12 DUSP14 DUSP22 DUSP3 DYNC1LI2 DYNLT3 DYRK1B E2F4 E4F1 EBNA1BP2 EBP ECD ECI1 ECI2 EDEM1 EDN1 EEF1A1 EEF1A2 EFCAB14 EFEMP1 EFEMP2 EFNA1 EIF1 EIF3H EIF4A1 EIF4EBP1 EIF5 ELAC2 ELK3 ELL ELOA ELOVL1 ELOVL6 ELP4 EMCN EMILIN1 EML2 EML3 EMSY ENO1 ENOPH1 ENOSF1 ENTPD1 ENTREP1 ENTREP2 EOGT EOLA2 EPB41L2 EPB41L4A EPM2A EPOR EPRS1 ERC1 ERH ERMAP ERO1A ERO1B ERP29 ESD ESPL1 ESRP2 ETFB ETNK1 ETV3 ETV6 EVL EXO1 EXOC1 EXOSC4 EXOSC7 EXOSC9 EXPH5 EXT1 EXTL3 EYA2 EZR FAAP100 FAH FAM110B FAM131B FAM13B FAM149B1 FAM193A FAM234B FAM32A FAN1 FANCL FARP1 FBL FBXL18 FBXL6 FBXO2 FBXO21 FBXO28 FBXO41 FBXO42 FCER1G FCGR2C FCN3 FDPS FEM1B FEN1 FERMT1 FEZ2 FEZF2 FFAR3 FGF12 FGF14 FGF5 FGF7 FHL2 FICD FIS1 FKBP10 FKBP14 FKBP1A FKBP3 FKBP4 FKBP8 FKRP FLAD1 FLOT1 FLT1 FOCAD FOXD2 FOXF1 FOXJ3 FOXM1 FOXN2 FOXO4 FPR3 FRMD4B FRMPD1 FRS2 FYCO1 G3BP1 G3BP2 G6PC3 GAA GAB1 GABPB1 GABRA2 GAL GALE GALK1 GALK2 GALNT7 GAR1 GATD3 GDAP1 GDPD2 GDPD3 GEMIN2 GET1 GFPT1 GFUS GGA3 GGH GIN1 GINS2 GLCE GLG1 GLO1 GLOD4 GLS2 GLT8D2 GMPPA GNA11 GNA13 GNAI2 GNAS GNB5 GNG4 GNL2 GNL3L GNPDA1 GOLGA5 GOLGA7 GOLT1B GORASP2 GPALPP1 GPATCH2L GPC1 GPD1 GPD1L GPI GPN2 GPN3 GPR107 GPR137 GPR153 GPR20 GPR85 GPR87 GPX1 GRB7 GREB1L GRIN2C GRM1 GRN GRP GRPEL1 GRWD1 GSDMD GSS GSTA1 GSTZ1 GTF2A2 GTF2E2 GTF2H5 GTPBP8 GYS1 H1-2 H2BC12 H2BC21 HACD3 HADH HAT1 HAUS4 HBP1 HCCS HDAC2 HDAC6 HDGFL3 HDHD3 HDLBP HEATR1 HEG1 HELLS HERC5 HERPUD1 HIC2 HIF1A HIF3A HJURP HK1 HK2 HLA-C HLA-E HLTF HMG20B HMGA2 HMGB1 HMGCS1 HMGN2 HMGXB3 HMOX1 HNRNPA2B1 HNRNPD HNRNPF HOMER1 HOXC6 HPN HPRT1 HRK HSD11B2 HSD17B10 HSD17B11 HSP90AA1 HSPA4 HSPA8 HSPB1 HSPB8 HSPD1 HSPG2 HTATSF1 HTR1E HYOU1 IARS2 ICAM3 ICAM5 ICE1 ICMT ICOSLG IDH1 IDO1 IDS IER3 IFITM3 IFNAR1 IFRD2 IFT122 IFT27 IFT38 IGF1R IGF2R IGFBP2 IGFBP3 IKBKG IL10RA IL11RA IL18RAP IL22RA1 IL4R IL7 ILF3 ILK ILRUN IMP3 IMP4 IMPDH2 INO80B INPP1 INPP5J INSIG1 INTS11 INTS15 IPO13 IPO9 IQGAP1 IRAK1 IRF7 IRF9 ISOC1 IST1 ITGA6 ITGAE ITGB1 ITGB1BP1 ITGB5 ITPR3 JADE2 JMJD6 JPH2 JPT1 JRKL JUN KANSL1L KARS1 KAT7 KBTBD2 KCNA5 KCNB1 KCNC4 KCNJ2 KCNK5 KCNMB1 KCNMB2 KCNMB4 KCNQ1 KCTD13 KCTD5 KDELR2 KDELR3 KDM2A KDM5A KDR KEAP1 KHDC4 KIAA0232 KIAA0319 KIF14 KIF20A KIF22 KIF2C KIF3C KIF4A KIRREL1 KLHDC4 KLHL22 KLHL26 KMT5A KMT5B KRCC1 KRT10 KRT18 KRT32 KRT37 KRT8 KTN1 KYAT1 LAGE3 LAMP2 LAP3 LAPTM4B LARP6 LARP7 LARS2 LBR LCAT LDAF1 LDHB LDOC1 LGALS1 LGMN LIG1 LILRA2 LILRB1 LILRB5 LIN7B LIPA LMO3 LMTK2 LNPEP LPGAT1 LPIN2 LPXN LRP1 LRP10 LRPAP1 LRRC41 LRRC8B LSM3 LSM4 LSM5 LSM6 LSM8 LSR LSS LUZP1 LY6G6C LY6H LY86 LY96 LYPLA1 LYRM1 MAD2L1 MAGI2 MAGOH MAK16 MAN2A1 MAN2B1 MAP2 MAP2K2 MAP2K3 MAPK1 MAPK1IP1L MAPK8 MAPK8IP2 MAPKAPK2 MAPRE3 MARCKS MARCKSL1 MAST2 MAT2A MAVS MBNL1 MBOAT7 MCAM MCC MCM10 MCM3 MCUR1 ME1 ME2 MEAF6 MED15 MED22 MED9 MEST METAP1 METTL16 METTL25B METTL4 METTL9 MEX3D MFSD1 MFSD6 MGAT2 MICALL1 MICU2 MIEF1 MIF MINPP1 MIOS MIS12 MIS18A MIS18BP1 MKI67 MKNK1 MLC1 MLEC MLLT11 MLLT3 MLST8 MMD MME MMP19 MMP2 MMP24 MMP28 MMRN2 MNAT1 MOB1A MOCS1 MOSPD1 MOSPD3 MPC2 MPST MPZL1 MPZL2 MRPL12 MRPL13 MRPL15 MRPL16 MRPL17 MRPL19 MRPL23 MRPL24 MRPL42 MRPL46 MRPL58 MRPL9 MRPS12 MRPS16 MRPS2 MRPS33 MRPS34 MRPS35 MRPS7 MRTO4 MSL3 MSN MSRB2 MTA1 MTHFD2 MTMR4 MTNAP1 MTSS1 MXD1 MXD3 MYBL2 MYC MYCBP MYH14 MYH9 MYL6B MYLK3 MYO10 MYO1C MYO1F MZF1 N4BP3 NABP1 NABP2 NACAD NAIP NALF2 NAP1L1 NARS2 NASP NAXD NBEA NCAM1 NCAPD2 NCAPH NCAPH2 NCF2 NCK2 NCOA3 NCR3 NDC1 NDRG3 NDUFAF1 NDUFB1 NDUFB4 NDUFB6 NDUFC1 NECTIN2 NECTIN3 NELFB NENF NET1 NEUROD6 NFE2L2 NFKBIA NGDN NGFR NHEJ1 NIP7 NIPA2 NIPSNAP1 NISCH NIT1 NME4 NMI NMT1 NNT NOCT NOL4 NOL9 NOLC1 NOP16 NPDC1 NPEPL1 NPIPA1 NPTN NPTX2 NQO2 NR2F2 NR2F6 NR4A1 NR4A2 NR4A3 NRAS NRG1 NRG2 NRL NSDHL NT5C NT5DC2 NTAN1 NTF3 NUAK1 NUDCD3 NUDT1 NUP188 NUP54 NUP62 NUP85 NUP88 NUP93 NUSAP1 NVL NXF1 NXT1 ODC1 OGA OGN OPA3 OPN3 OR10H3 OR12D2 ORC1 ORC2 ORC3 ORC6 ORM1 OSGEPL1 OSGIN1 OSR2 OVOL1 OXA1L P2RX5 P4HA2 PACC1 PAF1 PAFAH1B1 PAFAH1B3 PAICS PAK1 PAK4 PAMR1 PAPOLA PAPPA PAPSS2 PARP1 PARP11 PARP12 PARP2 PARP3 PARVA PATZ1 PAWR PAXIP1 PBK PBXIP1 PCBD1 PCBP1 PCCB PCDHA9 PCDHB3 PCF11 PCID2 PCLAF PCLO PCM1 PCMT1 PCNA PCNP PCSK1N PDE3A PDE7B PDGFA PDGFB PDGFC PDHA1 PDHX PDIA5 PDIA6 PDS5A PDSS1 PDZD7 PEA15 PEBP1 PEX1 PEX14 PEX3 PEX5L PFAS PFKL PFN1 PGAM1 PGAP2 PGGHG PGM1 PGRMC1 PHB1 PHGDH PHKB PHLDB1 PHYH PIAS1 PIAS2 PIGQ PIK3C2B PIK3C2G PIK3IP1 PIK3R3 PIM2 PIN1 PIP4K2B PITPNB PJA1 PKD1 PKN2 PKP4 PLA2G15 PLA2G4A PLA2G7 PLD2 PLEKHJ1 PLEKHM1 PLEKHM2 PLGRKT PLIN2 PLK1 PLPPR1 PLSCR3 PLVAP PLXNB3 PMM2 PNKP PNP PNPO PNRC1 POF1B POFUT1 POLA2 POLD4 POLE2 POLR2D POLR2I POLR2K POLR2L POLR3D POP4 POP5 POR POT1 POU2AF1 PPA1 PPA2 PPARA PPFIA4 PPIC PPIE PPIH PPIL2 PPP1CA PPP1CB PPP1CC PPP1R14B PPP1R26 PPP1R37 PPP1R3C PPP2R1A PPP2R2A PPP2R3A PPP2R3B PPP2R3C PPP2R5D PPP2R5E PPP3CA PPP4R1 PPP4R2 PPP4R3A PPP5C PRAF2 PRAMEF10 PRC1 PRCP PRDX3 PRIM1 PRKAA1 PRKACA PRKAG1 PRKG1 PRPF18 PRPF4 PRPSAP2 PRR7 PRRC2A PRSS23 PRUNE1 PRUNE2 PSAP PSEN1 PSG2 PSIP1 PSMA4 PSMB2 PSMB3 PSMB6 PSMB8 PSMB9 PSMC2 PSMD10 PSMD12 PSMD4 PSMD8 PSMD9 PSME1 PSME3 PSMF1 PSMG1 PSRC1 PTCD3 PTDSS1 PTGIR PTPN1 PTPN12 PTPN9 PTPRA PTPRF PTPRK PTPRM PTPRN PTPRO PUF60 PWP1 PWP2 PXMP2 PXMP4 PXN PYCARD PYCR1 PYCR3 PYGL RAB11A RAB11B RAB40B RAB4A RAB5A RAB8A RABAC1 RABIF RABL3 RAD51AP1 RAD51B RAD52 RADX RAE1 RAI14 RALA RALB RALY RAN RAPGEF5 RARG RB1 RBBP4 RBFA RBFOX2 RBM14 RBM28 RBM34 RBM41 RBM8A RBMX RBPMS RBX1 RCAN2 RCBTB2 RCC1L RDX RECQL REL RER1 RETREG3 RETSAT RFC3 RFC4 RFNG RFPL2 RGCC RGP1 RGS11 RGS14 RHEB RHOA RHOBTB2 RIBC2 RIC3 RIF1 RIOK3 RIPK2 RMND1 RNASE1 RNASE6 RNASEH2A RNASEL RND3 RNF11 RNF111 RNF122 RNF125 RNF31 RNFT1 RNH1 RNMT RNPS1 ROBO3 ROGDI RP2 RPA1 RPA4 RPAP2 RPIA RPL12 RPL14 RPL15 RPL23A RPL32 RPL41 RPN1 RPP30 RPS13 RPS17 RPS19 RPS2 RPS27L RPS29 RPS3 RPS3A RPS4Y1 RPS5 RPS6 RPS6KA1 RPS6KA2 RRAGA RRAGC RRM1 RRP1B RTF2 RTL8A RTN2 RTN3 RTN4 RTRAF RUBCN RUVBL1 RUVBL2 RWDD1 RWDD2B RXYLT1 S100A11 S100A12 S100A13 S100A6 S100A8 SACK1E SACM1L SAMD14 SAP30BP SAR1A SARAF SAXO6 SBF1 SBSPON SCAF8 SCAND1 SCAPER SCARB1 SCCPDH SCD SCGB1D2 SCN4A SCN8A SCP2 SCRN1 SCRN3 SCUBE2 SDC1 SDHA SDHB SEC16A SEC22A SEC23A SEC23IP SEC24A SEC24B SEC61A2 SECISBP2L SELENBP1 SEMA4C SEMA4D SERPINB13 SERPINB7 SERPINE1 SERPING1 SERPINH1 SERTAD3 SETBP1 SFPQ SGCB SGCD SGCE SGK1 SGMS1 SH2D1A SH2D2A SH3BGRL SH3GLB1 SH3TC2 SHB SHCBP1 SHMT2 SHOC2 SHROOM2 SIM1 SIPA1 SIRPA SIX1 SKIC2 SKIC8 SKP1 SLAMF7 SLC11A2 SLC14A1 SLC22A17 SLC25A13 SLC25A22 SLC25A23 SLC25A3 SLC25A4 SLC25A46 SLC25A6 SLC27A5 SLC29A2 SLC2A11 SLC2A6 SLC30A9 SLC35B1 SLC35D1 SLC35F2 SLC37A4 SLC38A1 SLC38A2 SLC38A7 SLC4A3 SLC6A8 SLC75A1 SLC7A7 SLC8A1 SLC9A5 SLC9A6 SLC9A8 SLPI SMAD2 SMARCC1 SMARCD2 SMARCE1 SMC4 SMG9 SMPD1 SMS SNAP29 SNAPC4 SNCA SNCB SNRNP25 SNRPA SNRPA1 SNRPB2 SNRPE SNTA1 SNX24 SNX3 SNX5 SNX6 SNX7 SOD1 SORBS3 SOS1 SOX10 SPAG5 SPATA6 SPATA7 SPC25 SPDEF SPEG SPG11 SPG21 SPI1 SPINT1 SPN SPON2 SPR SPRED2 SPSB1 SPTBN2 SPTLC2 SQSTM1 SRCAP SRD5A1 SREBF2 SREK1 SRI SRM SRPK2 SRPK3 SRPRB SRRM1 SRSF3 SRSF6 SSB SSH1 SSPN SSRP1 ST7 STAMBP STARD13 STARD7 STEAP1B STK17B STK25 STK4 STMN1 STMN3 STMN4 STON1 STUB1 STX4 STX6 STXBP2 SUB1 SUN1 SUPT16H SUPT6H SUPV3L1 SUV39H1 SUZ12 SV2A SYMPK SYNDIG1 SYNGR2 SYP SYPL1 SYT11 SYT5 TACC3 TAF10 TAF12 TAF13 TAF1A TAF1D TAF9 TALDO1 TAPBP TASOR2 TATDN2 TAX1BP3 TBC1D16 TBC1D17 TBL1X TBP TBPL1 TBX19 TCEAL4 TCERG1 TCF12 TCF7L1 TCF7L2 TDP1 TEFM TENM3 TENM4 TENT4A TERF2IP TES TESK1 TEX10 TFAM TFAP2A TFB1M TFDP1 TFDP2 TFE3 TGFBRAP1 TGOLN2 THAP12 THBS2 THNSL2 THOC5 TIGAR TIMELESS TIMM13 TIMM9 TIMP1 TIPIN TK1 TK2 TKT TLCD3A TLE1 TLK2 TM4SF1 TM6SF1 TM9SF2 TM9SF3 TMCO1 TMED10 TMEFF1 TMEM109 TMEM11 TMEM115 TMEM14A TMEM158 TMEM168 TMEM184C TMEM223 TMEM254 TMEM255A TMEM33 TMEM39B TMEM50A TMEM59 TMEM97 TMEM9B TMF1 TMPRSS2 TMPRSS3 TMPRSS4 TMSB10 TMT1A TMX1 TNFAIP1 TNFRSF21 TNIP1 TNN TNNT1 TNRC6B TOMM34 TOMM70 TOP2A TOR1AIP1 TP53 TP53BP2 TP63 TPD52L2 TPI1 TPM1 TPMT TPR TPRKB TRAF3 TRAF6 TRAK2 TRAM2 TRAP1 TRAPPC2L TRAPPC3 TREM2 TREX2 TRIAP1 TRIB1 TRIB3 TRIM23 TRIM45 TRIM52 TRIM62 TRIP13 TRMT61A TSC22D4 TSEN2 TSEN34 TSHZ2 TSPAN3 TSPAN31 TSPAN4 TSPAN6 TSR1 TSSC4 TST TTC31 TTLL12 TTLL3 TTLL7 TUBA1A TUBB TUBB6 TUBG1 TUG1 TUSC3 TUT4 TXLNA TXNDC9 TXNRD1 TYMS TYW1 U2AF1 U2SURP UAP1 UBA6 UBE2A UBE2C UBE2I UBE2M UBE2S UBE3C UBL4A UBR7 UCHL1 UFM1 UGDH UMPS UNC13A UNC50 UPK1A UQCRB URM1 USF2 USP1 USP22 USP27X USP33 USP7 UTP25 UTP3 VAPA VASH1 VAT1 VDAC1 VDAC2 VDAC3 VEGFA VEGFB VGF VGLL3 VGLL4 VIM VIPAS39 VPS16 VPS28 VPS45 VPS4A VRK1 VTI1B WARS1 WARS2 WASHC4 WASHC5 WDR1 WDR7 WDR74 WDR82 WDTC1 WFDC1 WIPF2 WLS WNT11 WWC2 WWP2 WWTR1 XBP1 XDH XPNPEP1 XPO1 XPOT XRCC6 XYLT2 YBX3 YIF1A YIPF6 YKT6 YME1L1 YPEL1 YPEL5 YRDC YTHDF1 YTHDF2 YTHDF3 YWHAZ ZBBX ZBED2 ZBP1 ZBTB16 ZBTB22 ZBTB3 ZBTB33 ZBTB43 ZBTB48 ZC3H13 ZC3H4 ZCCHC10 ZCCHC8 ZDHHC18 ZDHHC6 ZFP36L1 ZFP36L2 ZFPM2 ZFX ZKSCAN8 ZMAT5 ZMYM1 ZMYND10 ZNF10 ZNF117 ZNF140 ZNF154 ZNF165 ZNF219 ZNF22 ZNF224 ZNF225 ZNF232 ZNF235 ZNF254 ZNF267 ZNF274 ZNF334 ZNF343 ZNF350 ZNF395 ZNF423 ZNF426 ZNF430 ZNF451 ZNF467 ZNF506 ZNF512B ZNF562 ZNF576 ZNF586 ZNF654 ZNF668 ZNF669 ZNF74 ZNF75D ZNF76 ZNF768 ZNF79 ZNF804A ZSCAN12 ZWILCH ZWINT

Column: Table1.XLSX-target_module_dn_symbol-Unnamed_14
Caption: Click here for additional data file
Genes (2014): A2M ABCA1 ABCD2 ABCF2 ABCF3 ABHD11 ABL1 ACACA ACAD8 ACADL ACADSB ACAT1 ACAT2 ACBD3 ACE ACLY ACOT9 ACTC1 ACTN1 ACTN3 ACTR6 ADA2 ADAM17 ADAM19 ADAMTS1 ADAP2 ADAR ADARB1 ADAT1 ADCY3 ADCY6 ADCY7 ADCY8 ADGRA2 ADGRG1 ADH1C ADH5 ADI1 ADISSP ADM ADO ADRB1 ADSS2 AFG2B AFG3L2 AGER AGFG1 AGPAT1 AHDC1 AKAP5 AKR1C3 AKR7A2 AKR7A3 AKT1 ALDH7A1 ALDH9A1 ALDOA ALG3 ALG5 ALG8 ALKBH4 ALPK3 AMD1 ANAPC1 ANAPC15 ANK1 ANKEF1 ANKRA2 ANKRD12 ANKRD26 ANO2 ANP32B ANP32E ANXA2 ANXA3 ANXA4 ANXA5 ANXA7 AP4S1 AP5Z1 APBA3 APBB1 APBB2 APC APEH APEX1 APEX2 APIP APOBR APPBP2 AQP7 AR ARAP3 ARC AREL1 ARF6 ARFGEF1 ARFIP1 ARFIP2 ARHGAP1 ARHGAP26 ARHGAP32 ARHGDIA ARHGEF10L ARHGEF11 ARHGEF4 ARHGEF7 ARID4A ARID4B ARL15 ARL2 ARL2BP ARL6IP1 ARL6IP4 ARMC9 ARMCX4 ARNT2 ARPC1A ARPC1B ARPC5 ARPC5L ARPP19 ARSB ART3 ARVCF ASAP3 ASB1 ASB13 ASCC1 ASF1B ASH2L ASNSD1 ASPHD1 ASPM ASS1 ATAD2 ATAD5 ATAT1 ATF1 ATF6 ATG3 ATG4B ATIC ATMIN ATN1 ATOX1 ATP11A ATP11B ATP5F1A ATP5F1D ATP5IF1 ATP5MC2 ATP5MJ ATP6AP2 ATP6V0B ATP6V1C1 ATP6V1D ATP6V1G1 ATP7A ATPAF2 AURKA AURKAIP1 AVPR1A B3GALT4 B3GAT1 B3GNT2 B3GNT3 B4GALNT1 B4GAT1 BABAM1 BACH1 BAD BAG3 BASP1 BAZ1A BAZ1B BBX BCAN BCAT1 BCL2L2 BCL7B BECN1 BEND5 BET1L BHMT2 BICD1 BID BIRC5 BLCAP BLMH BLNK BLTP2 BLVRA BLVRB BMI1 BMP5 BNC1 BNIP3L BOP1 BRD1 BRSK2 BSN BTBD8 BUB1 BUB3 BUD23 BYSL BZW1 C11orf68 C12orf43 C1QBP C2CD5 C3AR1 C5AR1 CA10 CAB39 CACFD1 CACNA1C CALCOCO1 CALU CAMLG CAMSAP2 CANT1 CAP1 CAPN1 CAPN11 CAPNS1 CAPZA2 CAPZB CARM1 CARTPT CASC3 CASK CASP10 CASP9 CAST CAT CBS CBX5 CBY1 CCDC134 CCDC170 CCDC57 CCDC6 CCDC68 CCDC85B CCDC86 CCDC9 CCHCR1 CCL11 CCL13 CCL19 CCL4 CCN1 CCNA2 CCNB1 CCNB2 CCND1 CCNF CCT4 CCT5 CCT7 CD163 CD164 CD2 CD320 CD3G CD40 CD83 CD84 CD93 CDC123 CDC20 CDC23 CDC25B CDC34 CDC42 CDC42EP3 CDC45 CDC7 CDCA3 CDCA4 CDCA8 CDH13 CDH8 CDH9 CDIP1 CDK1 CDK19 CDK2 CDK4 CDK5RAP3 CDK7 CDKN1A CDKN3 CDS2 CEBPB CELF2 CELSR2 CEMIP2 CENPA CENPM CENPU CEP112 CEP164 CEP68 CERK CETN3 CFAP410 CFAP45 CHAC1 CHAF1A CHD1L CHEK2 CHERP CHFR CHIC2 CHKB CHMP4A CHPF CHPT1 CHST1 CHST11 CIB1 CIC CIRSR CKAP4 CKAP5 CKMT2 CLBA1 CLCA4 CLDN7 CLEC10A CLEC2B CLEC7A CLIC4 CLSTN1 CLTB CLTC CLU CLUH CMAS CNDP2 CNGA1 CNIH4 CNKSR1 CNKSR2 CNNM4 CNOT7 CNTRL COA1 COA3 COASY COG2 COG7 COL13A1 COL17A1 COL4A4 COL4A6 COL8A1 COL9A1 COLEC12 COMMD4 COPB2 COPS7A COPZ1 COPZ2 COQ10B COQ6 CORO1A COTL1 COX10 COX5A COX6A1 COX6B1 COX7A1 COX8A CPE CPLX2 CPNE3 CPSF1 CRABP2 CRBN CRH CRK CRLF3 CRTAP CRY2 CRYZ CSF1 CSNK1E CSRP1 CSTF1 CTBP2 CTH CTNNA2 CTNNAL1 CTNND1 CTNND2 CTNS CTPS1 CTRL CTSD CTSL CUBN CUEDC2 CUTC CUX2 CXCR4 CYB5B CYB5R3 CYC1 CYCS CYFIP2 CYP2C9 CYP2R1 DAB2 DAD1 DAG1 DAGLA DAPK1 DAPK2 DARS2 DCAF4 DCAF8 DCBLD2 DCK DCP2 DCTD DCTN3 DCTN5 DDAH1 DDB2 DDHD2 DDIT4 DDX39A DDX43 DDX46 DDX5 DDX56 DEK DELE1 DENND1B DENND2A DENND2B DENND4B DEPP1 DERL2 DESI2 DFFA DHODH DHPS DHRS7B DIAPH1 DIAPH2 DIO3 DIPK1A DKC1 DLD DLGAP5 DLX5 DMAC2L DMTF1 DNAJA3 DNAJB1 DNAJB6 DNAJC1 DNAL4 DNASE1 DNM1 DNMT1 DNMT3A DNMT3B DOCK6 DOCK9 DPAGT1 DPEP1 DPH2 DPH5 DPY19L4 DPYSL2 DR1 DRG2 DSCAM DTYMK DUS1L DUSP14 DUSP3 DYNC1H1 DYNC1I2 DYNC2H1 DYRK4 E2F4 EBNA1BP2 EBP ECD ECH1 ECI2 ECPAS EDN1 EDN3 EEF1A2 EEF1D EFCAB14 EFHC1 EFHD1 EFNA1 EFNB1 EGFL6 EGLN3 EHBP1L1 EHF EHHADH EHMT1 EIF1B EIF2S1 EIF2S2 EIF3I EIF3J EIF3L EIF4A2 EIF4EBP1 EIF4G3 EIF5 EIPR1 ELAC2 ELAVL1 ELAVL4 ELF4 ELL2 ELMO3 ELN ELOVL1 ELOVL6 ELP4 EMC8 EMD EML1 EML3 EN1 ENO1 ENOPH1 ENOSF1 ENTPD1 ENTR1 EPB41L1 EPB41L2 EPB41L5 EPHA4 EPRS1 ERCC1 ERCC5 ERG28 ERGIC3 ERH ERI3 ERN1 ERO1A ERO1B ETFB ETNK1 EXOSC8 EXT1 EYA3 EZH1 EZH2 F13A1 F2R FABP5 FAM131B FAM149B1 FAM174C FAM193A FAM216A FASN FBXO21 FBXO28 FBXO38 FBXO5 FBXW11 FCGR2B FDFT1 FEN1 FERRY3 FGF12 FGFR1 FHL2 FILIP1L FIRRM FIS1 FKBP10 FKBP3 FKBP4 FLCN FLII FLNC FLOT1 FLOT2 FLT1 FLT3LG FMO3 FMO5 FN1 FNBP1 FOSL1 FOXC1 FOXF1 FOXJ3 FOXO3 FOXO4 FOXP3 FPGS FRS2 FRS3 FSTL1 FUT1 FXR1 FXR2 FZD10 FZD5 FZD9 FZR1 G3BP1 G6PC3 GAA GABPB1 GABRA1 GABRP GAL3ST1 GALE GAREM1 GATAD2A GCAT GCDH GDAP1L1 GDF15 GEMIN2 GEMIN4 GEMIN6 GET1 GFAP GFPT1 GFUS GGCT GGNBP2 GINS1 GIPC1 GJA1 GLOD4 GLRX3 GMDS GMIP GMNN GMPR GMPS GNAI2 GNAL GNAQ GNAS GNB2 GNB5 GNE GNPDA1 GOLGA1 GOLGA5 GON4L GOSR1 GPALPP1 GPATCH2 GPATCH2L GPATCH3 GPLD1 GPR162 GPR3 GPRC5A GPRIN2 GPS1 GRAMD2B GRB7 GREM2 GRIA1 GRM5 GRP GRSF1 GRWD1 GTF2A2 GTF2E2 GTF2H1 GTF2H5 GTF3A GTF3C3 GTPBP3 GTPBP8 H1-2 H1-3 H2AC13 H2AC8 H2AX H2BC12 H2BC21 H2BC9 H3-3B HABP4 HACD3 HADH HADHB HAGH HAS2 HAT1 HAUS4 HAX1 HBP1 HDAC2 HDAC6 HDHD5 HECTD3 HEG1 HFE HIC2 HIF1A HIF3A HIGD2A HK1 HK3 HLA-DPB1 HLA-DQB2 HMG20B HMGB2 HMGCR HMGCS1 HMGN2 HMGN3 HNMT HNRNPAB HNRNPC HNRNPF HNRNPK HOMER1 HOXA4 HOXB5 HOXC4 HOXC5 HPGDS HPS6 HPSE2 HRAS HRC HRH3 HRK HSD17B10 HSD17B12 HSD17B4 HSD17B7 HSF1 HSP90B1 HSPA12A HSPA14 HSPA4 HSPA8 HSPB1 HSPD1 HSPG2 HSPH1 HTATSF1 HUS1 HYAL4 HYOU1 IARS2 IBTK ICE1 ICMT IDE IDH1 IDH3B IDI1 IER3 IFIH1 IFITM2 IFNAR1 IFRD2 IFT25 IFT52 IGF2R IGFBP3 IGFBP4 IKBKG IL10 IL13RA2 IL18R1 IL1A IL1B IL1R1 IL36RN IL4R IL7R IMPA1 IMPACT IMPDH1 IMPDH2 INHBA INO80B INPP1 INPP5J INPP5K INSIG1 INSM1 INTS11 INTS15 INTS7 IPO13 IPO5 IPO7 IQSEC2 IRAK1 IRF1 IRF2 IRF2BP1 IRF6 IST1 ISYNA1 ITFG1 ITGAX ITGB1 ITGB1BP1 ITGB3BP ITGB5 ITGBL1 ITIH2 ITPKC ITPR3 ITSN2 IZUMO4 JHY JMJD6 JOSD1 JPH2 JPT1 JUN KARS1 KAT2B KAT7 KATNIP KAZALD1 KCNAB3 KCNH6 KCNK10 KCNK12 KCNK3 KCNMB1 KCNV1 KCTD17 KCTD7 KDELR2 KDM5C KDM6A KDM6B KDM7A KDM8 KEAP1 KHDC4 KHDRBS2 KIAA0040 KIAA0319 KIDINS220 KIF11 KIF15 KIF20A KIF23 KIF3C KIF4A KIFAP3 KIFBP KLF3 KLHDC2 KLHL18 KLHL29 KLHL7 KLK11 KLRB1 KLRD1 KLRF1 KPNA2 KPNA3 KREMEN2 KRT10 KRT23 KRT31 KRT32 KRT9 KTN1 LAMA4 LAMB4 LAMC1 LAMP2 LAMP3 LAP3 LASP1 LBP LBR LDHB LDLRAD4 LEPROTL1 LGALS4 LGALS9 LHX6 LIAS LIG1 LILRB1 LILRB3 LIMD1 LIN37 LMNB1 LMNB2 LMTK2 LNPEP LONP1 LONRF3 LPGAT1 LRCH4 LRP1 LRP10 LRP12 LRPAP1 LRRC36 LRRC40 LRRC41 LSAMP LSM3 LSM4 LSM5 LSM6 LTBP2 LYPLA1 LYRM1 MACO1 MAD1L1 MAD2L1 MADCAM1 MADD MAGEL2 MAGI2 MAK MAK16 MAN2A2 MAP2 MAP2K2 MAP3K4 MAP4K3 MAP4K4 MAPK1 MAPK13 MAPK1IP1L MAPK6 MAPK8IP3 MAPKBP1 MAPRE2 MARK2 MARK4 MAST2 MAT2A MATCAP2 MATN1 MBD1 MBD2 MBIP MBNL1 MBTPS1 MCCC1 MCFD2 MCM10 MCM2 MCM3 MCM4 MCM5 MCM6 MCM7 MCOLN1 MDH1 MDM4 MDN1 ME2 MECOM MED23 MED24 MED28 MED6 MED8 MEGF8 MELK MEST METAP2 METRN METTL1 METTL17 MFAP2 MFAP3 MGAT2 MGAT3 MICALL1 MIEF1 MIF MKI67 MKKS MKNK1 MKRN2 MLEC MLLT11 MLXIPL MMP2 MMP24 MMP9 MMRN2 MNAT1 MOB1A MOCS3 MON1B MOSPD2 MPG MPHOSPH10 MPZ MPZL1 MR1 MRAS MREG MRPL12 MRPL16 MRPL19 MRPL2 MRPL20 MRPL23 MRPL3 MRPL33 MRPL35 MRPL40 MRPL42 MRPL46 MRPS11 MRPS12 MRPS16 MRPS2 MRPS7 MRTO4 MSANTD2 MSH3 MSN MSRB2 MTA1 MTCL1 MTF1 MTHFD2 MTO1 MTOR MTRR MXD4 MYBL2 MYC MYCBP MYCBP2 MYF5 MYH10 MYH14 MYL9 MYO10 MYO16 MYO6 MYO9B MYOM2 MZT2A N4BP1 NAA50 NAAA NAALADL1 NABP1 NALF2 NARF NBL1 NBN NCAPH2 NCBP1 NCBP2 NCF2 NDEL1 NDFIP1 NDUFA3 NDUFA9 NDUFB1 NDUFB11 NDUFB2 NDUFS1 NDUFS7 NDUFV1 NEIL3 NEK11 NEK2 NELFA NELFB NELFCD NENF NEO1 NET1 NETO2 NFIL3 NFKBIA NFU1 NGDN NHERF2 NHP2 NIBAN1 NIF3L1 NIPA2 NIPSNAP1 NISCH NIT1 NIT2 NLRP2 NME4 NME7 NNT NOD1 NOL6 NOLC1 NONO NOP56 NOSIP NOTCH4 NOX4 NPC2 NPDC1 NPEPL1 NPHP4 NPLOC4 NPRL3 NPTX2 NR2F2 NR2F6 NR4A1 NRAS NRGN NRIP1 NRL NSDHL NSG2 NT5DC2 NTAN1 NUCKS1 NUDCD3 NUDT1 NUFIP1 NUMA1 NUMB NUP107 NUP133 NUP188 NUP37 NUP62 NUP85 NUP88 NUSAP1 NVL NXT1 OAZ2 ODR4 OIP5 OLA1 OPRL1 OPTN OR12D3 ORC1 ORC2 OSBPL10 OSBPL11 OTUD3 OVOL2 OXA1L P2RX4 P2RY10 P3H2 PABPC4 PAF1 PAFAH1B1 PAFAH1B3 PAFAH2 PAK1 PAK2 PAK4 PALB2 PANK2 PAPSS2 PARL PARP1 PARP11 PARP2 PCBD1 PCCB PCDH1 PCDH7 PCDHA9 PCGF2 PCGF3 PCK2 PCLAF PCM1 PCMT1 PCNA PCSK1 PCSK2 PCTP PCYOX1L PCYT1A PDCD11 PDCD1LG2 PDCD6IP PDE1B PDE4DIP PDE5A PDE8B PDGFA PDHX PDIA6 PDLIM2 PDLIM4 PDLIM5 PDS5A PDZD2 PEG10 PELI1 PELI2 PEX12 PEX26 PFKFB1 PFKFB4 PFN1 PGAM1 PGD PGM1 PGPEP1 PGRMC1 PHC1 PHF10 PHF21A PHGDH PHKA2 PHKB PIAS3 PIEZO1 PIGB PIGK PIGR PIGZ PIK3C2B PIK3C2G PIK3CA PIK3CD PIK3IP1 PIN1 PIP4K2B PIP4K2C PITPNA PITRM1 PKMYT1 PLA2G15 PLA2G4A PLA2R1 PLAUR PLEK2 PLEKHA5 PLEKHA6 PLEKHF1 PLEKHG6 PLEKHH3 PLEKHM1 PLEKHO1 PLK1 PLN PLOD3 PLSCR1 PLSCR3 PLXNA2 PMAIP1 PMM2 PMPCA PNISR PNKP PNP POGLUT2 POLA2 POLB POLD3 POLDIP3 POLE2 POLR2B POLR2I POLR2K POLR2L POLRMT PON2 POP4 POP5 PPARG PPAT PPIA PPIE PPIG PPIH PPP1CA PPP1R10 PPP1R15A PPP1R1A PPP1R26 PPP1R37 PPP1R3C PPP2R2A PPP2R3C PPP2R5A PPP2R5B PPP2R5E PPP3CB PPP6R3 PRAF2 PRC1 PRDM1 PRDX3 PRELID3B PRG4 PRICKLE3 PRIM1 PRKAB2 PRKACA PRKAG1 PRKCSH PRKDC PRKG1 PRMT1 PRMT5 PRNP PRODH2 PRPF4 PRPSAP1 PRR13 PRR3 PRR7 PRRC1 PRRC2A PRRG2 PRSS22 PRSS23 PRUNE1 PRUNE2 PSIP1 PSMA1 PSMA3 PSMA4 PSMA7 PSMB3 PSMB5 PSMB8 PSMB9 PSMD10 PSMD13 PSMD4 PSMD8 PSMD9 PSME1 PSME2 PSME3 PSMG1 PSMG2 PTAFR PTBP1 PTBP3 PTCD1 PTDSS1 PTGER4 PTGES2 PTGES3 PTK6 PTMA PTOV1 PTP4A2 PTPN1 PTPN12 PTPN7 PTPRE PTPRH PTPRK PTPRO PTPRU PTTG1 PUF60 PUM2 PWP1 PXDC1 PXMP2 PXN PYCR1 PYGB QRSL1 QTRT2 R3HCC1 RAB28 RAB35 RAC3 RAD51C RAD51D RAE1 RAI14 RALA RALB RAMP2 RAN RANBP10 RAP1A RAP1B RARG RARRES2 RASA1 RASIP1 RASL12 RASSF1 RASSF7 RB1 RB1CC1 RBBP4 RBCK1 RBFOX2 RBKS RBM14 RBM22 RBM23 RBM41 RBM4B RBMS3 RBMX RCBTB2 RCHY1 RCN3 RDH11 RECQL4 REPIN1 RER1 RERE RETREG3 RFC2 RFC4 RFNG RFTN1 RGCC RGP1 RGS10 RGS11 RGS17 RGS5 RHBDF1 RHBDL1 RHOA RHOF RING1 RIT1 RMND5A RND3 RNF11 RNF114 RNF167 RNF2 RNF24 RNF44 RNF5 RNFT1 RNH1 RNMT RNPEP RNPS1 RO60 ROBO1 RPA1 RPA2 RPA3 RPE RPGR RPH3AL RPIA RPL10 RPL14 RPL17 RPL29 RPL31 RPL32 RPL34 RPL37A RPL6 RPL7 RPL7A RPLP0 RPLP2 RPN1 RPRM RPS12 RPS16 RPS19 RPS23 RPS27 RPS27L RPS4Y1 RPS6 RPS6KA1 RPS6KA6 RRAD RRAGA RRAGB RRM1 RRP15 RRP1B RRP9 RRS1 RSPH14 RTN1 RTN2 RTN4 RUBCN RUVBL1 RWDD2B RXRB RXYLT1 S100A13 S100A14 S100A6 S100A8 S100PBP SAC3D1 SACM1L SACS SAMD14 SAMD4A SAP30L SAR1B SARAF SARDH SBNO1 SBNO2 SBSPON SCAMP5 SCARB1 SCARF1 SCCPDH SCD SCGB1D2 SCLY SCN2B SCN4A SCN8A SCNM1 SCP2 SCRN1 SCYL2 SDAD1 SDC1 SDC2 SDF4 SDHB SDHC SEC11A SEC14L5 SEC16A SEC23A SEC23B SEC24A SEC31A SEC61A1 SECISBP2L SEH1L SELE SEMA3F SEMA3G SEMA6C SENP7 SEPHS2 SERINC3 SERPINA1 SERPINA5 SERPINF1 SESN1 SETDB1 SEZ6L SF3A1 SF3A3 SF3B2 SF3B3 SFN SGCB SH3BP5 SH3PXD2A SHB SHOC2 SIDT1 SIGLEC7 SIGMAR1 SIM1 SKAP1 SKIC2 SKIC8 SLC11A2 SLC12A6 SLC12A8 SLC19A2 SLC1A5 SLC1A6 SLC22A5 SLC25A10 SLC25A13 SLC25A22 SLC25A6 SLC2A11 SLC2A5 SLC2A6 SLC30A9 SLC35B1 SLC35D1 SLC35E1 SLC35E2B SLC35F2 SLC37A4 SLC49A3 SLC52A1 SLC67A1 SLC6A15 SLC6A8 SLC7A1 SLC7A4 SLC7A5 SLC8A1 SLC9A7 SLCO1C1 SLCO3A1 SLK SLTM SMAD2 SMAD3 SMAD9 SMARCA4 SMARCC1 SMC4 SMC5 SMG1 SMG5 SMIM7 SNAP23 SNAPC1 SNF8 SNRNP40 SNRPA SNRPD1 SNRPE SNRPF SNUPN SNX11 SNX6 SNX7 SOBP SOCS3 SOCS7 SOD3 SORBS2 SORCS3 SOX18 SOX4 SPAG7 SPARCL1 SPATA2L SPDEF SPDL1 SPIDR SPINT1 SPON2 SPR SPRED2 SPRY4 SPTAN1 SQLE SQSTM1 SREK1 SREK1IP1 SRP72 SRP9 SRPRB SRSF6 SRSF7 SSB SSBP2 ST8SIA4 STAB1 STAMBP STARD5 STAT2 STAT3 STIMATE STK17A STK24 STK25 STK38L STK39 STMN1 STMN4 STUB1 STX4 STX8 STXBP2 STYK1 SUB1 SUCLG2 SUMO1 SUPT6H SUPT7L SUPV3L1 SUV39H1 SUZ12 SYDE1 SYNRG SYPL1 SYT11 SZT2 TACC3 TADA3 TAF1 TAF10 TAF4 TARS1 TATDN2 TBC1D16 TBC1D2B TBCB TBKBP1 TBL1XR1 TBP TBPL1 TBX5 TBX6 TCERG1 TCF25 TCF3 TCF7L1 TCIM TCN2 TCP1 TCTN3 TDG TDP1 TDP2 TECR TENM3 TENT4A TEP1 TERF2IP TES TESK1 TEX10 TFAM TFAP2A TFB1M TFDP1 TFPI2 TGFB3 TGFBI THAP11 THBD THBS4 THNSL1 THY1 TIA1 TIMELESS TIMM17B TIMM8B TIMM9 TIMP1 TIPARP TK1 TKFC TKT TLE1 TLE4 TLK2 TLL2 TLN1 TLR5 TM6SF1 TM7SF2 TM9SF2 TM9SF3 TMBIM6 TMCO1 TMED10 TMED2 TMEM109 TMEM11 TMEM127 TMEM158 TMEM165 TMEM176A TMEM204 TMEM208 TMEM248 TMEM35A TMEM50A TMEM53 TMEM70 TMEM74B TMEM8B TMEM97 TMPO TMUB2 TMX1 TMX2 TNF TNFAIP1 TNFRSF10B TNFRSF11A TNFRSF21 TNFRSF4 TNIP1 TNK2 TNS1 TNS2 TOMM34 TOMM70 TOP2A TOP6BL TOPBP1 TOPORS TP53 TP53BP2 TP53I3 TP73 TPI1 TPM1 TPX2 TRA2B TRAF1 TRAM1 TRAP1 TRAPPC3 TRAPPC6A TREX2 TRIAP1 TRIB1 TRIB3 TRIM15 TRIM22 TRIM24 TRIM28 TRIM45 TRIM46 TRIM9 TRIP13 TRMT112 TRO TROAP TRPM1 TSC2 TSKU TSNAXIP1 TSPAN3 TSPAN4 TTC23 TTYH1 TUBA1A TUBB TUBB3 TUBB4A TUBB6 TUBGCP3 TUFM TUSC3 TUT4 TWF2 TXLNA TXLNG TXNDC9 TXNL4A TXNRD1 TXNRD3 TYK2 TYMS TYW1 U2AF1 UBAP1 UBE2C UBE2D1 UBE2D3 UBE2K UBE2S UBE3B UBE3C UBTD1 UBXN7 UFC1 UGCG UGDH UMPS UPF3A UQCR10 USO1 USP1 USP14 USP22 USP33 USP46 USP7 UVRAG VAMP5 VAMP7 VAPB VASH1 VASP VAV2 VDAC1 VEGFA VEGFD VGLL3 VGLL4 VIL1 VIPAS39 VPS11 VPS28 VPS33B VPS35 VPS9D1 VRK1 WASF3 WASHC4 WASHC5 WDR1 WDR18 WDR19 WDR26 WDR33 WDR45 WDR59 WDR74 WDR82 WDTC1 WEE1 WIPF2 WNT11 WWC3 XBP1 XCL1 XPNPEP1 XPO1 XPO7 XPOT YAP1 YEATS4 YIF1A YKT6 YME1L1 YPEL5 YRDC YTHDF2 ZBTB17 ZBTB33 ZC2HC1C ZC3H12A ZC3H4 ZCCHC2 ZCCHC24 ZDHHC11 ZDHHC24 ZDHHC6 ZER1 ZFP2 ZFP36L1 ZFP36L2 ZFP37 ZFPM2 ZFTRAF1 ZFYVE26 ZKSCAN1 ZMAT5 ZMIZ2 ZMPSTE24 ZMYM4 ZNF112 ZNF117 ZNF135 ZNF154 ZNF165 ZNF174 ZNF197 ZNF200 ZNF22 ZNF225 ZNF235 ZNF264 ZNF324 ZNF331 ZNF337 ZNF395 ZNF419 ZNF423 ZNF430 ZNF440 ZNF451 ZNF500 ZNF510 ZNF512B ZNF557 ZNF592 ZNF623 ZNF669 ZNF74 ZNF75D ZNF839 ZNHIT3 ZSCAN9 ZSWIM8
